Paper: PMC11659305
Gene lists read by software from the paper's tables and supplementary files (Rummagene). Names were converted to human gene symbols, whatever the organism studied; row order is not kept.

Column: 43856_2024_694_MOESM4_ESM.xlsx-Supplementary_Data_9-Unnamed_11; 43856_2024_694_MOESM4_ESM.xlsx-Supplementary_Data_9-Unnamed_22; 43856_2024_694_MOESM4_ESM.xlsx-Supplementary_Data_9-Unnamed_33; 43856_2024_694_MOESM4_ESM.xlsx-Supplementary_Data_9-Unnamed_44; 43856_2024_694_MOESM4_ESM.xlsx-Supplementary_Data_9-Unnamed_55; and 1 more
Genes (8): DDX3Y DLK1 EIF1AY NOTCH3 PCDH11Y RPS4Y1 TRIM28 ZFY

Column: 43856_2024_694_MOESM4_ESM.xlsx-Supplementary_Data_17-Unnamed_1
Genes (376): A2M ABCA1 ABCC2 ABCC3 ABCG2 ABTB2 ACOXL ADAMTS18 ADARB2 ADCY1 ADCY6 ADGRA2 ADGRB1 ADHFE1 AGTR1 AHCY AK7 AKR1D1 AKT2 ALDH1A3 ALDH4A1 ALDH5A1 ALOX12B AMZ1 ANAPC11 ANAPC7 ANK1 ANKRD63 ANO2 ANXA9 APBA2 APLN ARHGAP15 ARHGAP9 ARHGEF10 ARHGEF16 ARHGEF2 ARID5B ARIH2 ARPP21 ARSJ ASB2 ASIC2 ATP8A2 AVP B3GALT2 BBC3 BCAT1 BCL11B BIN1 BIN2 BRMS1L C12orf56 CABLES1 CACNA1C CAMK2D CAPN6 CASQ2 CCDC88C CD34 CDC73 CDK14 CDK5RAP2 CDYL CDYL2 CELF2 CEP55 CFAP45 CFAP46 CHIT1 CHLSN CLCN7 CLEC11A COCH COL23A1 COL6A2 CORO7 COTL1 COX8C COXFA4L3 CREBZF CRK CSRNP3 CTDSPL CUZD1 CYB5R2 CYFIP2 CYP11A1 CYP2E1 DAGLB DCAF11 DCDC2C DDN DGAT2 DHX58 DIRAS1 DMRTA1 DNAJB5 DNASE1L2 DRC11 DRC2 DSE DSG1 DYNLL2 ECRG4 EEF1D EGFR EIF2B5 ESAM ESPNL ETFBKMT ETS2 FAM162B FBRSL1 FGD4 FGF5 FGFR3 FHDC1 FHL2 FIP1L1 FKBP11 FKBP6 FLI1 FLRT3 FMN1 FOXL1 FRMD4A FRMD4B FRZB GALNT2 GALNT9 GAP43 GATA3 GET1 GFRA2 GJA8 GLB1L3 GNA14 GNG8 GPD1L GPR150 GRAMD2A GRAMD4 GRIK3 GSE1 GUCA2A GYPC H4C6 HBG2 HDAC4 HLTF HSPA13 HUWE1 IARS2 IFT140 IL12RB1 INA INSL3 ITGA5 ITGB2 JAKMIP1 JHY KCNE3 KCNJ6 KCNJ9 KCNMB2 KCNQ5 KIAA0586 KIAA1614 KIF15 KIF25 KIF26A KLC3 KLHL38 KMT2A KRT2 LAMC2 LHX9 LIF LMO3 LRFN5 LRP5 LTF LYPLA1 MACROD1 MAD1L1 MAJIN MAP4 MAPK8 MAPK8IP3 MAST3 MCHR2 MED30 MELTF MGAT5B MGST1 MICALL1 MICALL2 MINPP1 MRPS22 MRPS34 MSI2 MTMR6 MTUS2 MUC5B MYD88 MYLK MYO7A NAT16 NBR1 NCKAP5 NDOR1 NDUFA10 NEDD4L NFATC1 NME3 NMRK2 NOS2 NOTCH3 NPB NSFL1C NUP214 OAZ2 OBSCN ODAD2 OLFM3 OR51L1 ORAI1 OTUD7B PALM PARM1 PCDHGA10 PCDHGA11 PCDHGA12 PCDHGB7 PCSK2 PDCD1 PDE10A PDE11A PFKFB3 PGS1 PHETA1 PIEZO1 PIK3CD PIK3R1 PINLYP PLCB2 PLXDC1 POMC PPCDC PPM1N PPP6R3 PRDM16 PRDM8 PRELID3A PRKCG PRMT8 PROCR PRR23A PRR23C PRR4 PRRC2C PRX PSD4 PSMB9 PTDSS2 PTER PTK2B PTPRN2 PVALB PXDN PYY RAI1 RALGDS RARS1 RASGEF1A RASGRF1 RBFOX1 RBM20 RBP1 RELL1 RGR RIPOR3 RMDN2 ROBO4 ROCK2 RPTOR RREB1 RTN2 RUNX1 RUNX2 S100A9 S1PR3 SACK1E SDR16C5 SELENOM SEMA6C SEPTIN9 SH2B3 SHANK1 SHISA2 SHROOM3 SIGLEC6 SLC12A4 SLC12A7 SLC17A9 SLC2A9 SLC30A4-AS1 SLC39A4 SLC43A1 SLC6A2 SLC9B1 SLC9B2 SLFN12L SMAD3 SMIM30 SMTN SMTNL2 SNRK SORT1 SOX2 SP9 SPG7 SPRN SRRM3 SSNA1 SSPN STAT5A STEAP1B STXBP6 SYBU TACR2 TAFA1 TAP1 TAP2 TBC1D22A TBC1D31 TBCA TBXA2R TGFBR3 TM4SF18 TMC3 TMEM106A TMEM17 TMEM204 TMEM247 TMEM42 TMIGD2 TMTC4 TNIP3 TNK2 TP73 TPCN2 TRIM34 TRIM47 TRIM6-TRIM34 TSPAN18 TTBK1 TTC36 TTC39A TTYH3 TUB UBAC1 UNC79 UPK3A URGCP URGCP-MRPS24 USP49 USP54 VIM WARS1 XRCC1 ZBTB38 ZC3H12A ZNF223 ZNF75A

Column: 43856_2024_694_MOESM4_ESM.xlsx-Supplementary_Data_17-Unnamed_2
Genes (82): ADCY4 ALDOC CACNB1 CDH10 CDH4 CELF5 CHI3L2 COL23A1 CPLX1 CSMD1 CYP2E1 DIO3 DNMT3L DOC2B DUSP22 EPOR ESPN ESRP2 EXOC3L4 FGD5 FRMD4B FUZ GDF6 GLB1L3 GPR161 GRHL3 H3C6 HAND1 HDAC4 HELZ HS3ST2 IL17REL ITFG2 KATNAL2 KBTBD11 KIAA0513 KRT71 LRP1B LZTS1 MACROD2 MSX1 MUC5B MYRF NKX6-1 NOTCH3 NRIP2 NSMF NXNL2 OR2G6 PARD6G PCDH20 PCDHB3 PCOLCE PLVAP PPARA PPP3R1 PRKCE PRR23C PSD3 PTGIS PXYLP1 RAPGEF1 RASA3 RASGEF1B RIMS1 RPH3AL SLC30A3 SLC43A3 SMCO4 SPAG5 SS18L1 STX2 TAC3 TCN2 TMEM258 TTC39B TTLL8 TVP23A UNK VSTM5 ZNF311 ZNF771

Column: 43856_2024_694_MOESM4_ESM.xlsx-Supplementary_Data_17-Unnamed_4
Genes (294): ABLIM2 ACRBP ACTL10 ACTL6B ACVRL1 ADA2 ADCY4 AIRE ALOX12 ANO7 ANO8 AP2A2 APC2 ARHGEF25 ARHGEF4 ARSB ART5 ATN1 ATOH8 ATP5MJ B3GNT3 B4GALNT2 BAIAP3 BIRC7 BRSK2 C17orf107 C19orf25 C1QTNF12 C1orf226 C4orf51 CAMTA1 CARMIL2 CATSPERD CATSPERQ CATSPERT CBX8 CCAR2 CCDC8 CCN5 CCSER1 CELF2 CELF5 CEP41 CHPF CHRNE CIRBP CLDN14 CLIP2 CNTN5 COL18A1 COL4A2 COL6A2 COLEC11 CPS1 CPXM2 CRX CTNNA2 DCHS2 DDX19B DENND3 DLK1 DNM1 DOC2B DUSP23 EBNA1BP2 EMILIN1 EMILIN2 EMP3 ERCC1 ERLN ESRRG FAM110A FAM174C FAM3B FBLN7 FBXL6 FBXO17 FDFT1 FEM1A FGF23 FOSB FOXH1 FOXP1 FSCN2 FXYD1 FXYD7 GAL GASK1A GDPD4 GLIS2 GNA12 GP1BB GPC1 GPSM1 GRHL3 GRIN2C GSTO2 GUCY2D H3C6 HAND1 HCN1 HNF4A HOXA3 HOXA5 HOXB1 HOXC12 HOXC4 HOXC6 HPN HSBP1L1 HTRA3 ICAM1 ICAM4 IL16 IL1RN INPP4A IQANK1 ITIH1 KALRN KANK3 KATNAL2 KCNIP1 KCNIP2 KCNJ8 KCNQ2 KCP KCTD2 KHK KIFC2 KLHDC7A KLHDC7B KRABD1 L3MBTL2 LAD1 LAMA3 LATS2 LDHC LGI4 LIFR LLGL2 LRRC14 LRRC24 LRRFIP1 LRRTM1 LTBP4 LTV1 LZTS1 MACROD2 MAN2B2 MBD1 MDC1 MEGF6 MGLL MGRN1 MKNK2 MMP9 MOG MRC2 MRPL28 MS4A15 MSX1 MUC5B NAV2 NBEAL2 NECAB3 NEK5 NLRP4 NOS1AP NOTCH1 NR5A2 NRG2 NRROS NRXN2 NTNG1 NXN NXNL1 ODAPH OR2G6 PCDHB3 PCDHGA1 PCDHGA2 PCDHGA3 PCDHGA4 PCDHGA5 PCDHGA6 PCDHGA7 PCDHGA8 PCDHGA9 PCDHGB1 PCDHGB2 PCDHGB3 PCDHGB4 PCDHGB6 PCSK9 PDCL2 PDE6A PES1 PFN3 PGAP6 PIGX PIP5K1C PISD PNPLA7 POMGNT2 PRDM6 PRKAR1B PTPRU R3HDM4 RAPGEF5 RAPGEFL1 RASA3 RASD2 RASGRP4 RASL11B RCN3 RECQL5 RIMS1 RIPK3 RIPOR1 RNF212 RPH3AL RPS6KA2 RPS6KA4 RTEL1 RTN4RL1 RXRA SACK1A SALL1 SARS2 SBF2 SCARB1 SEMA5B SEPTIN5 SFN SFPQ SFT2D3 SH2D4B SHOC1 SIX1 SLC1A2 SLC22A23 SLC25A42 SLC52A2 SLC9A3 SMAD6 SMIM35 SNAI3 SORL1 SOWAHD SP6 SPACA6 SPSB1 ST3GAL2 SYCN SYNE2 SYT12 TBCD TCL1A TCN2 TDRD9 TENM4 TFDP2 TFPT TFR2 TIGD7 TKTL2 TLE3 TM7SF2 TMEM134 TMEM198 TMEM220 TMEM97 TMPRSS4 TNS2 TNXB TRIM28 TRIM38 TSNARE1 TSPAN4 TSPEAR USP2 VDR VMAC VOPP1 VPS51 WDR33 WWOX YAE1 ZIK1 ZNF132 ZNF311 ZNF512B ZNF763 ZNF775

Column: 43856_2024_694_MOESM4_ESM.xlsx-Supplementary_Data_21-Unnamed_4
Genes (120): ABHD5 ADAMTSL1 ADGRL2 ADGRL3 ANKFN1 ANKRD10 ANKRD24 ANKRD63 APC2 APOL5 ARHGEF10L ATOH8 AVP BAIAP3 BCL2 BDKRB2 C1QTNF12 C4orf51 CAMTA1 CATSPERQ CCDC88C CCDC9 CCSER1 CFAP54 CHD9 COL22A1 CPA1 CPLX3 CRYL1 DAB1 DCDC2C DENND3 DHX37 DLG2 DOC2B DSCAML1 DTX3 DUSP22 DZANK1 ECHDC2 ELSPBP1 ERC2 EXOC3L4 EXTL3 FAAH FGF22 FGF23 FMNL2 FOXL1 FRMD4A GABRR2 GAL GAS7 GNG7 GRAMD2A GREB1 GRIK3 HDAC4 HELB HERC2 HK2 HOXC12 INPP5A IRF2 ISL1 KBTBD12 KCNS2 L3MBTL2 LCN12 LDLRAP1 LEMD2 LIF LPCAT4 MACROD2 MEP1A MSH6 MTRF1 MTUS2 NCOA2 NIPSNAP3B NUP214 OR2T6 OR51L1 OSBPL11 OXR1 PCDH20 PCSK9 PRKCE PRMT8 PRRC2A QSOX2 RAPGEF5 RBM20 RYBP SELENOT SH3PXD2A SHROOM3 SLFN12L SPNS3 TBC1D32 TF TMEM207 TMF1 TNFSF9 TNXB TPCN2 TPRG1L TRIM28 TRMT13 TSG101 TSHZ2 TSPEAR UNC5C USP18 USP34 VPS26B VWA3B WBP1L ZNF75A ZNF763

Column: 43856_2024_694_MOESM4_ESM.xlsx-Supplementary_Data_22-Unnamed_1
Genes (523): ABCC2 ABCC3 ABCG2 ABLIM2 ABTB2 ACOXL ACRBP ACTL10 ACTL6B ACVRL1 ADA2 ADAMTS18 ADARB2 ADCY1 ADCY4 ADCY6 ADGRA2 ADGRB1 ADHFE1 AHCY AIRE AK7 AKR1D1 AKT2 ALDH1A3 ALDH4A1 ALDH5A1 ALOX12 AMZ1 ANAPC11 ANAPC7 ANK1 ANKRD63 ANO2 ANO7 ANO8 ANXA9 AP2A2 APLN ARHGAP15 ARHGAP9 ARHGEF16 ARHGEF2 ARHGEF25 ARID5B ARIH2 ARPP21 ARSB ARSJ ASAP2 ASB2 ASIC2 ATN1 ATOH8 ATP5MJ ATP8A2 AVP B3GALT2 BAIAP3 BCAT1 BCL11B BIN2 BRMS1L C1orf226 CABLES1 CACNA1C CAMK2D CAPN6 CARMIL2 CASQ2 CATSPERD CATSPERQ CATSPERT CBX8 CCDC88C CCN5 CCSER1 CD34 CDC73 CDK14 CDK5RAP2 CDYL CDYL2 CELF2 CELF5 CEP41 CEP55 CETP CFAP45 CFAP46 CHIT1 CHLSN CHPF CLCN7 CLDN14 CLEC11A CNTN5 COCH COL18A1 COL23A1 COL4A2 COLEC11 CORO7 COTL1 COX8C COXFA4L3 CREBZF CRK CRX CSRNP3 CTDSPL CTNNA2 CUZD1 CYB5R2 CYFIP2 CYP11A1 CYP2E1 DAGLB DCAF11 DCDC2C DCHS2 DDN DENND3 DGAT2 DHX58 DIRAS1 DMRTA1 DNAJB5 DNASE1L2 DOC2B DRC11 DSG1 DUSP23 DYNLL2 EBNA1BP2 ECRG4 EEF1D EGFR EIF2B5 EMILIN1 EMILIN2 EMP3 ERLN ESAM ESPNL ETFBKMT ETS2 FAM110A FAM162B FBRSL1 FBXL6 FBXO17 FGD4 FGF23 FGF5 FGFR3 FHDC1 FHL2 FIP1L1 FKBP6 FLI1 FLRT3 FMN1 FOXH1 FOXL1 FRMD4A FRMD4B FRZB FXYD1 FXYD7 GALNT2 GALNT9 GAP43 GASK1A GATA3 GET1 GFRA2 GJA8 GLB1L3 GLIS2 GNA12 GNA14 GNG8 GP1BB GPC1 GPD1L GPR150 GPSM1 GRAMD2A GRAMD4 GRIK3 GRIN2C GSTO2 GUCA2A GUCY2D GYPC H4C6 HAND1 HBB HBG2 HDAC4 HLTF HNF4A HOXA3 HOXA5 HOXB1 HOXC12 HOXC4 HOXC6 HSPA13 HTRA3 HUWE1 IARS2 IFT140 IL12RB1 INA INPP4A INSL3 ITGB2 ITIH1 JAKMIP1 JHY KALRN KANK3 KCNE3 KCNIP1 KCNIP2 KCNJ6 KCNJ8 KCNJ9 KCNMB2 KCNQ5 KCP KCTD2 KHK KIAA0586 KIAA1614 KIF15 KIF25 KIF26A KIFC2 KLC3 KLHDC7B KLHL38 KMT2A KRABD1 KRT2 L3MBTL2 LAD1 LAMA3 LAMC2 LDHC LGI4 LHX9 LIFR LLGL2 LMO3 LRFN5 LRP5 LRRC14 LRRC24 LRRFIP1 LRRTM1 LTF LYPLA1 LZTS1 MACROD1 MACROD2 MAD1L1 MAJIN MAN2B2 MAP4 MAPK8 MAPK8IP3 MAST3 MBD1 MCHR2 MDC1 MELTF MGAT5B MGLL MGRN1 MGST1 MICALL1 MICALL2 MINPP1 MKNK2 MMP9 MRC2 MRPL28 MRPS22 MRPS34 MS4A15 MSI2 MSX1 MTMR6 MTUS2 MUC5B MYD88 MYLK NAT16 NBEAL2 NBR1 NCKAP5 NDOR1 NDUFA10 NECAB3 NFATC1 NME3 NMRK2 NOS1AP NOS2 NPB NR5A2 NRG2 NRROS NRXN2 NUP214 OAZ2 OBSCN ODAD2 OLFM3 OR51L1 ORAI1 OTUD7B PALM PCDHGA10 PCDHGA11 PCDHGA12 PCDHGB7 PCSK2 PDCD1 PDE10A PDE11A PDE6A PFKFB3 PFN3 PGAP6 PHETA1 PIEZO1 PIGX PIK3CD PIK3R1 PINLYP PIP5K1C PISD PLCB2 PLXDC1 PNPLA7 POMC PPP6R3 PRDM16 PRDM6 PRDM8 PRKAR1B PRKCG PRMT8 PRR23A PRR23C PRR4 PRRC2C PRX PTDSS2 PTER PTK2B PTPRN2 PTPRU PVALB PXDN PYY RAI1 RALGDS RAPGEFL1 RARS1 RASL11B RBFOX1 RBP1 RCN3 RECQL5 RELL1 RGR RIPK3 RIPOR1 RIPOR3 RMDN2 ROBO4 ROCK2 RPH3AL RPS4Y1 RPS6KA2 RPS6KA4 RPTOR RREB1 RTN2 RUNX1 RUNX2 S100A9 S1PR3 SACK1A SACK1E SARS2 SBF2 SCARB1 SDR16C5 SELENOM SEMA5B SEMA6C SEPTIN5 SEPTIN9 SFPQ SH2B3 SH2D4B SHANK1 SHISA2 SHOC1 SHROOM3 SIGLEC6 SLC12A4 SLC12A7 SLC17A9 SLC1A2 SLC22A23 SLC25A42 SLC2A9 SLC30A4-AS1 SLC39A4 SLC43A1 SLC48A1 SLC52A2 SLC6A2 SLC9A3 SLC9B1 SLC9B2 SLFN12L SMAD3 SMAD6 SMIM30 SMIM35 SMTN SMTNL2 SNAI3 SORL1 SORT1 SOX2 SP6 SP9 SPACA6 SPG7 SPRN SRRM2 SSNA1 SSPN ST3GAL2 STAT5A STEAP1B STXBP6 SYBU SYCN SYT12 TACR2 TAFA1 TBC1D31 TBCA TBCD TBXA2R TCL1A TDRD9 TFDP2 TFPT TFR2 TGFBR3 TKTL2 TM4SF18 TMC3 TMEM106A TMEM134 TMEM198 TMEM204 TMEM220 TMEM247 TMEM42 TMEM97 TMIGD2 TMPRSS4 TMTC4 TNIP3 TNK2 TNS2 TNXB TP73 TPCN2 TRIM34 TRIM38 TRIM47 TRIM6-TRIM34 TSPAN18 TSPAN4 TTBK1 TTC36 TTC39A TTYH3 TUB UBAC1 UNC79 URGCP URGCP-MRPS24 USP2 USP49 USP54 VMAC VOPP1 WARS1 WWOX XRCC1 YAE1 ZC3H12A ZIK1 ZNF132 ZNF223 ZNF311 ZNF512B ZNF75A ZNF775

Column: 43856_2024_694_MOESM4_ESM.xlsx-Supplementary_Data_22-Unnamed_2
Genes (60): ADCY4 ARHGAP1 ARSJ CBX6 CDH10 CELF5 CLIC6 COL23A1 COL6A2 CYP19A1 CYP2E1 DEFB135 EBF1 ESPN FHL1 FRMD4B GLB1L3 GRHL3 H3C6 HAND1 HDAC4 HDGFL1 HS3ST2 IGFBP7 LRP1B LZTS1 MACROD2 MOXD1 MRPL28 MSX1 MUC5B MYH9 MYT1 NAA60 NID1 OR2G6 PAPPA PCDHB3 PDXK PPP3R1 PRKCE PRR23C PSD3 PXDN RAPGEF5 RIMS1 RPH3AL SLC30A3 SLC9A3 SMCO4 SMIM5 TCN2 TMCC1 TRIM26 TTC7B TTLL8 TWIST1 VSTM5 ZNF267 ZNF311

Column: 43856_2024_694_MOESM4_ESM.xlsx-Supplementary_Data_22-Unnamed_4
Genes (139): A2M ABCA1 AGTR1 ALOX12B APBA2 APC2 ARHGEF10 B3GNT3 B4GALNT2 BBC3 BIRC7 BRSK2 C12orf56 C17orf107 C19orf25 C1QTNF12 CAMTA1 CCAR2 CCDC8 CELF2 CHRNE CIRBP CLIP2 COL18A1 COL6A2 COL6A3 CPS1 CPXM2 DDX19B DEFB135 DIPK1B DLK1 DNM1 DRC2 ERCC1 FAM174C FAM3B FANCE FBLN7 FEM1A FKBP11 FOSB FOXP1 FSCN2 GDPD4 GJC1 GRHL3 GSE1 H3C6 HAND1 HCN1 HPN HSBP1L1 ICAM1 ICAM4 IL16 IL1RN IQANK1 ITGA5 KCNQ2 KLHDC7A LATS2 LTBP4 LTV1 MED30 MEGF6 MOG MSX1 MUC5B NAV2 NDNF NEDD4L NEK5 NLRP4 NOTCH1 NOTCH3 NTNG1 NXN NXNL1 ODAPH OR2G6 PARM1 PCDHB3 PCDHGA1 PCDHGA2 PCDHGA3 PCDHGA4 PCDHGA5 PCDHGA6 PCDHGA7 PCDHGA8 PCDHGA9 PCDHGB1 PCDHGB2 PCDHGB3 PCDHGB4 PCDHGB6 PDCL2 PGS1 POMGNT2 PPCDC PPM1N PROCR PSD4 R3HDM4 RASA3 RASD2 RFLNB RIMS1 RNF212 RTEL1 RTN4RL1 RXRA S1PR3 SALL1 SFN SFT2D3 SIX1 SMARCD2 SNRK SOWAHD SPARCL1 SPSB1 SRRM3 SYNE2 TENM4 TLE3 TM7SF2 TMEM17 TRIM28 TSNARE1 TSPEAR UPK3A VDR VIM VPS51 WDR33 ZBTB38 ZNF763

Column: 43856_2024_694_MOESM4_ESM.xlsx-Supplementary_Data_22-Unnamed_6
Genes (30): ACKR2 ACTA1 APC2 ARHGEF10 C17orf107 C19orf25 C1QTNF12 CFAP300 CHRNE CLIP2 CSNK1G1 DLK1 EBF3 FSCN2 GABRG3 H3C6 HCN1 IQANK1 MACROD2 MOG PCSK2 PEBP4 RALGAPA2 RIMS1 SDR16C5 SPARCL1 TLE3 TTC6 ZIC1 ZNF763

Column: 43856_2024_694_MOESM4_ESM.xlsx-Supplementary_Data_22-Unnamed_10
Genes (15): ADGRL3 ANKFN1 C4orf51 COL22A1 DLG2 DTX3 ECHDC2 EXOC3L4 GAL GRIK3 ISL1 MACROD2 SLFN12L TNFSF9 USP18
